Gene lists read by software from the paper's tables and supplementary files (Rummagene). Names were converted to human gene symbols, whatever the organism studied; row order is not kept.

Genes (5): ABO, AK5, APOE, FLACC1, TCERG1L
Column: 43856_2021_33_MOESM9_ESM.xlsx-Loci_with_consist_sig_effect-Unnamed_30; 43856_2021_33_MOESM9_ESM.xlsx-Loci_with_consist_sig_effect-Unnamed_35
Caption: all traits using LD score regression and HDL methods (Fig. 5 and Supplementary Data 7)37,3**8**  Supplementary data 8

Paper: PMC9053191
